Source: Rummagene, which extracts columns of genes from supplementary tables. Genes are given as human symbols even where the study used another organism, and not in the table's order.

Genes (7): AICDA, FADD, GCSAM, INPP5D, SMAD5, SOCS1, SPI1
Column: BMRI2016-9513037.nxml--Target_genes
Caption: be explained by its target genes and the involved underlying molecular pathways presented in **Table 1**  Cancer relevant target genes for miR-155 supported by experimental observationsSHIP1↑ B-cell proliferationAIDPU.1HGALC/EBPβSMAD5FADDRipkSOCS1

Paper: PMC4884835
